Paper: PMC11949941
Source: Rummagene, which extracts columns of genes from supplementary tables. Genes are given as human symbols even where the study used another organism, and not in the table's order.

Column: DataSheet1.pdf-0-CD3
Genes (11): CCR7, CD14, CD19, CD27, CD38, CD4, CD68, CD8A, IL7R, NCAM1, SDC1

Column: DataSheet1.pdf-3-Gene
Genes (23): AKT2, AKT3, BANK1, BLNK, CCL5, CD40, CXCL10, EGFR, IFNB1, IFNG, IL4, IRAK1, IRF5, JAK1, JUN, KLF13, MAPK1, MEF2C, NFKB1, STAT1, STAT3, TNF, TRAF6

Column: DataSheet1.pdf-4-Gene_Symbol
Genes (32): ACAA2, AKT2, CDK11A, CMC2, COA5, CRIP1, CSRP1, DYNLL1, IL4R, ITSN2, JAK3, KLF13, LDHB, LMO4, MCUR1, MLLT11, MYO5C, NABP2, NPHP3, PHRF1, PKD2L2, PTK2B, S100A10, SMARCD2, SPCS1, SPON1, STX8, TAF10, THEM4, UQCR10, ZNF318, ZNF567

Column: DataSheet1.pdf-5-CFAP298
Genes (34): ACVR1, ADHFE1, ARHGAP44, ARPC5, ATF6B, ATP6V1E1, C11orf97, CCSER1, CDK5RAP3, CHMP7, CISD1, CREM, EMD, FBXO9, FOXP1, GHDC, GRSF1, HSPE1, ICAM2, KCNIP2, KRI1, MATK, MRFAP1L1, NDUFAF3, NDUFS5, P2RY10, P4HA1, PDCD10, PHF7, RBX1, TKFC, YJU2, ZBTB5, ZFAND1

Column: DataSheet1.pdf-6-TRAPPC2
Genes (34): ABL2, ATP5MG, C14orf132, CDK5RAP2, COX17, DGKD, GTF3C6, HSCB, INTS14, LRRC8C, MMP15, N4BP1, NDUFA6, NEU4, ORAI1, PEF1, PHOX2A, PSME1, QSOX2, RGS10, RNF223, RXYLT1, RYBP, SEMA4F, SLC1A5, SREBF2, TIMM10, TIMM21, TRMO, TXNIP, UFSP2, ULK1, ZFAND6, ZNF69

Column: DataSheet1.pdf-7-TMEM62
Genes (34): ARHGEF1, ATG13, ATP5ME, BANF1, BHLHE40, BTN2A2, CHAMP1, CIDEB, FCER2, GSTK1, GSTM4, HACD4, KDM5C, LYRM1, MAP2K1, MKKS, MRPL18, MRPL22, NTNG1, POPDC2, SIRT2, SLC18B1, SNAP29, SNX29, STK16, SUPT3H, TIMM8B, TRAPPC3, TRPV2, VBP1, XKRX, YWHAB, YWHAQ, ZNF514

Column: DataSheet1.pdf-8-TRAPPC4
Genes (34): ABAT, ANAPC10, ARL4C, ATP6V0E1, CETN2, CFAP410, CFAP90, CHDH, CHMP5, COMMD6, COX6B1, CTRL, DCTD, ENY2, FDX1, GNL2, IGDCC3, INTS7, KRTAP10-1, MIIP, MYL12B, NADK2, NDUFAF2, PFDN2, PRDM8, PRPF40B, RHOC, SEPTIN4, SLC39A6, SNRPF, SPACA9, TMEM14B, UQCRH, VSIG1

Column: DataSheet1.pdf-9-MICOS10
Genes (32): DCAF17, DDRGK1, GARS1, GTF2A2, IFT57, IQSEC1, KCNH2, KIFBP, MROH2B, MRPL58, MYL12A, NAP1L1, OTUD6A, PAG1, PAIP2, PARK7, PEDS1-UBE2V1, POLR2G, PPP3CB, RIOK2, RTN4, SAXO5, SPTAN1, ST7L, STIP1, TAF12, TMEM14C, UBL5, UBR1, UQCR11, WSCD2, ZC3H7A

Column: DataSheet1.pdf-10-DMAP1
Genes (34): ACP1, ARHGAP6, ARL3, ARSI, CAPRIN1, CCDC30, CRIP3, DIP2B, DPY30, GIGYF1, GPR75-ASB3, HEATR5B, HLA-A, HYLS1, ITFG1, LACTB2, LRGUK, LZIC, MGAT5, NDUFB6, PBDC1, PDLIM5, PNPLA7, PSMA7, RCN1, SMAD2, SS18L2, TULP4, UQCC2, VN1R1, WWC3, ZHX3, ZNF236, ZNF385C

Column: DataSheet1.pdf-11-BAALC-AS2
Genes (31): ARMCX4, CCDC22, CNEP1R1, COX6C, DCUN1D5, FBXO4, FGFR1OP2, FYB1, GOLGA6C, GSTM5, HBZ, ITGB1, KRTCAP2, LMLN, OR5K2, PLAAT4, PRPH, PRR23B, REXO2, SCD, SCRN3, TCL1A, THOC2, TMEM178A, TMEM218, TMEM60, UBE2K, VPS45, XYLT1, ZFHX2, ZFYVE26

Column: DataSheet1.pdf-12-ZNF175
Genes (34): ARPP19, ATP2B4, ATP5MC3, C15orf40, CINP, DCST2, DRC10, EXOSC9, FSCN3, GTF3A, HIP1R, IFNK, JPT1, KRTAP3-2, MYO1A, NDUFA12, NELFB, NENF, OR13A1, OR2V1, OR51G2, OST4, PEDS1, PET100, PHC3, PIN4, PITPNC1, PSMA3, RPA3, SH3BGRL3, SNRPD2, TMA7, TNFRSF14, ZNF737

Column: DataSheet1.pdf-13-BPIFA1
Genes (33): ABCE1, AHSA1, CD99L2, DBF4, HS3ST1, IP6K2, LEPROTL1, LIX1, LYRM2, MFSD6L, MRPS28, MSRA, NDUFB1, NDUFS4, PLD1, PLP2, PPID, PUS1, RBMX2, RPS27L, SBK1, SNRPG, SRRM5, STK39, STOX2, TBC1D16, TFIP11, TGM7, TRARG1, TXN, UBE2M, ZNF257, ZNF804B

Column: DataSheet1.pdf-14-WDR83OS
Genes (34): ANXA2, ATP5PD, ATP5PF, CCDC90B, CLCN4, COX7A2L, CTNNBL1, DBI, DST, DUS3L, E4F1, ETV5, FAM13B, FCRL3, GNRH1, IFT172, IRX5, LCP2, LSM12, LYSMD2, MGMT, MYO7B, NDFIP1, NIFK, PRND, PSPC1, RER1, RNASEL, SLBP, SLC25A46, SPIN4, SUFU, TMEM126A, ZC3H12D

Column: DataSheet1.pdf-15-NDUFB5
Genes (32): AAAS, ABCD4, AKR1C8, ALG5, ALPK1, ARFIP1, ARL6IP1, ARLN, ARPIN-AP3S2, ATP7B, CISD2, COG5, COG6, CPNE7, EDEM1, FBXO11, FOXC1, HDAC10, IRS1, MAP3K13, MRPL33, MYO1F, PRR23A, RCSD1, RHOH, S100A4, SAP25, SMARCA5, SMIM26, TRIM56, VPS36, ZMIZ2

Column: DataSheet1.pdf-16-MYL6
Genes (34): ARHGDIB, ASB9, CD72, CHL1, CLEC9A, DHX15, EIF4A3, FRRS1L, GPR19, GTF2H5, IFIT1B, KLHL36, KY, LDOC1, LSM1, LSM5, LTB, MTHFS, MYRFL, NFKB2, NKAPL, PAX5, PDCD2L, PSMD14, QTRT1, RAB14, SELENOW, SERPINA4, SKP1, SPATA12, SSB, STK38, TMEM230, UNC50

Column: DataSheet1.pdf-17-LGALS1
Genes (34): AP3M2, ASB8, C14orf119, CMC1, CTH, DDHD2, EPHA5, FBRSL1, FFAR1, GNB1, GSDMA, GTF3C5, KIRREL2, KRTAP5-10, LDAH, MYOZ3, NDRG3, NDUFAB1, OLFML3, OR10G9, OR2T10, OR5M11, PCBD1, PLEKHM3, POLR3H, PWWP2B, RHNO1, RPL26, S100Z, SDAD1, SF3B4, SH3PXD2A, SLC17A7, ZNF782

Column: DataSheet1.pdf-18-VPS13B
Genes (32): ATG4A, BEX5, BRI3BP, CHD7, CKS1B, CTBP1, CTDNEP1, CYP4V2, DCLRE1B, FBF1, FMNL3, FOXQ1, GPAA1, GPAT3, GSTO1, HBP1, HMBOX1, IFT20, IFT81, IGFBP4, INSL4, KYNU, MAP4K5, NAA50, PDX1, POLR3G, PRR3, TMC8, TMEM126B, TNRC6B, TYW3, ZNF160

Column: DataSheet1.pdf-19-PRMT5
Genes (34): ADD2, APH1B, ARHGAP21, ATAD1, C10orf62, C1QTNF7, CD3D, CIMAP1C, COPG1, DENND10, DNASE1, ENOPH1, GCNT1, KIF5B, LAMTOR5, MACROD2, MASTL, MRPL52, NDUFB10, OR10G8, OR2A4, PDCL3, PFN1, RPS6KA3, RTRAF, SLCO5A1, SPATA1, SPPL2B, STARD3, TEAD3, TMCO1, TPRX1, UBE2Q1, VWA5B1

Column: DataSheet1.pdf-20-CYCS
Genes (31): APPL2, ARMC5, ATP1A1, B4GALNT4, CACNG4, CDT1, CLCA2, CNDP1, COX8A, DDX31, DLEU7, DOK2, DRC3, DYNLT2B, FAM120C, GGCX, GPR55, LIN9, MAPK13, MMP26, NANS, NFKBIB, OTP, PTCH1, RBM43, ST20-MTHFS, ST8SIA2, TAGLN2, TMEM50A, TTC1, ZNF865

Column: DataSheet1.pdf-21-SIX4
Genes (14): ANKRD34A, BACH2, CCDC85B, HSBP1, IL17C, ILK, LRRN2, PNPO, PPM1A, RAB10, RNF181, SNRNP70, TEX9, VPS29

Column: DataSheet1.pdf-22-Gene_Symbol
Genes (33): ABLIM1, ANKRD36, APOBEC3D, BTN3A2, CCM2, CDC25B, CEACAM4, CIST1, CLEC2D, CYP4V2, EVL, FCMR, KLF12, LBH, MCM8, MRFAP1L1, NACC2, NCR1, NFATC2, NPAT, OCIAD2, PARP15, PTPRCAP, PYHIN1, RASGRP1, S1PR1, SCML4, SKAP1, SLAMF6, SLC38A1, SYNE2, USP35, ZNF831

Column: DataSheet1.pdf-23-JDP2
Genes (34): ADAMTS1, ANKRD36B, ARL4C, BTN3A1, BUB3, DENND2D, FAT4, GNGT2, IL2RG, ITPR3, JAK1, KAT2B, KAT6B, KREMEN1, MMP25, OPTN, PATL2, PLIN3, PM20D2, PRPS1, PTCH1, RAB29, RPL14, RRAS2, RXFP2, SPOCK1, STK17A, STK26, THEM4, TMTC1, XCL2, YWHAQ, ZEB1, ZNF737

Column: DataSheet1.pdf-24-CRISPLD2
Genes (33): ABCA5, AGAP2, ANKRD36C, BTN3A3, CACNB3, CCDC7, CD163L1, ELOVL6, FCRL3, GOPC, IL17A, IMP3, ITM2A, ITSN1, KLRC1, KLRF1, NEIL3, OFD1, PLAAT4, PNPLA1, PPP3CC, RNF144B, RORA, RRP12, SPTBN1, STAB1, STK39, STPG3, SYNRG, TBC1D10C, TIGIT, TRAPPC2, XCL1

Column: DataSheet1.pdf-25-CCND2
Genes (34): ADAMTS2, ANKRD35, ARHGEF9, BRPF3, CARNMT1, CPAP, CTCF, DRD4, ECE1, ENOSF1, ETV6, GMCL1, GRN, HK2, HSPD1, ITPRIPL1, MYO15B, NOLC1, NR6A1, ODF2L, PPM1F, RBBP7, RPS18, SERINC2, SLC16A5, SLC25A38, SLFN12L, SNRPD2, SPIN4, STK32B, UNG, VASH1, ZNF507, ZNF570

Column: DataSheet1.pdf-26-IKZF2
Genes (34): AKAP11, AP3M2, ASCL2, CD320, CEP78, CFAP97, CKAP4, CLEC6A, CUEDC1, CUTA, DARS1, DOCK9, ENPP5, ETS1, GLCCI1, GNA15, HTRA2, IL16, IL18R1, KCNK13, KCTD12, KRT26, NCALD, NPRL2, OSBPL3, PPP2R5C, PRND, SAP30, SEPTIN6, STAMBPL1, TOLLIP, TSTD1, UAP1L1, ZC3H13

Column: DataSheet1.pdf-27-IL32
Genes (33): ACTB, APOBEC3C, ARHGEF12, CBLB, CDK13, CFAP298, DENND6B, DPY30, EHD4, ELANE, FNBP4, FSCN1, GNPNAT1, HSPH1, IL2RB, LAMB1, LAX1, MIX23, MTHFR, PLEC, POLR1E, POLR2B, RGS9, SASS6, SLC22A4, SLC8A2, SLFN13, SYTL2, TAFA5, TFDP2, TPCN2, TRPV4, ZNF219

Column: DataSheet1.pdf-28-JAKMIP2
Genes (34): ACVR1B, AK1, APOBEC3F, ARHGEF37, ARID5B, CAPRIN2, CLDND1, CSTF2T, ESYT1, GNRH1, HGF, HIVEP2, MFSD12, MFSD8, MITF, NCCRP1, NEK4, NMT2, NXNL2, OR8B12, PAX2, PITHD1, PRAMEF20, RMDN3, RNF135, RPAP2, RXRB, SGCB, STIP1, SUV39H1, TAS1R2, TRIB2, TTC3, VPREB1

Column: DataSheet1.pdf-29-TLR3
Genes (32): AHSP, ARPC5L, AUTS2, B3GNT4, BLOC1S5, CDC42SE1, DTX4, DTYMK, ELOF1, FBN2, HOXC8, IARS1, INPPL1, IQCN, KBTBD3, KLHL21, LDAH, LDB3, MAN2B1, MLLT6, MPPED1, OOSP2, PHACTR3, PHC1, PRG2, PRPF38B, RPRD2, RPS21, RPS6, SCRT2, SH2D2A, ZNF266

Column: DataSheet1.pdf-30-FAM157B
Genes (34): ADD1, AGPAT2, ALDH3B1, APOBEC3G, ASGR2, B3GNT6, CDA, CTSW, CYP4F3, DOCK4, DUSP11, FAM20A, GNPTAB, GPR162, KIF21A, NOL8, PLEKHA1, PNLIPRP1, PRLR, PWP1, RNF151, SAMD3, SH3TC1, SLC19A1, SLC22A8, SLC25A37, SLC67A2, SOD1, ST13, TMEM63A, VANGL1, VSIG2, ZC3H3, ZNF146

Column: DataSheet1.pdf-31-TBX21
Genes (33): AGAP6, ANAPC1, BCL2L2, CDYL2, CH25H, COMMD6, ENPP1, FARSB, GMPS, GOLGA8O, GOLGA8R, HLA-B, HS1BP3, LILRA6, MYBL1, NAE1, NFATC3, PAPOLG, PPIAL4C, RAP1GAP, RNF115, SEPTIN1, SLC4A7, STAT4, SYTL3, TCEANC, TLDC2, TMEM247, TMEM88, TXK, WWC2, ZNF625, ZNF628

Column: DataSheet1.pdf-32-RSPO1
Genes (32): APOBEC4, CD2, CHM, CLPB, DORIP1, EOMES, EPB41, GGT1, GOT1, HENMT1, KLRG1, KRIT1, KRTAP9-3, LIN7A, LSM14A, MTERF2, NCR3, NPM1, OR3A2, P2RY6, PADI4, PER2, PIGK, RAN, REG3G, SLC39A6, SLC41A1, SMPDL3B, TFRC, TICAM1, VTCN1, WDFY2

Column: DataSheet1.pdf-33-MROH1
Genes (31): ABCC6, AFG2A, ATP6V0A2, BPI, CCDC91, CD96, CLCNKA, ERMP1, GABPB2, ICAM2, IL1R2, INTS13, KCND1, KCNQ5, KIF3A, LILRA5, LYZL6, NCAM1, NOL9, NPC1, PCNX4, PPP2R2B, PVRIG, RSF1, SIRPB2, ST6GAL1, TGS1, TMEM52B, USP28, UTP25, ZC3H12C

Column: DataSheet1.pdf-34-IRS2
Genes (33): AKR1C3, ANAPC7, AP2B1, ARHGEF3, BCR, C1QL1, CD300LG, CRYBA1, CSF2RB, DIP2A, EMSY, FNBP1, GALK1, HPS3, LCK, LOXL3, MBD2, NDC1, PIAS2, PIM2, PLXNB3, RASSF1, RFTN1, RPA3, SLC1A3, ST6GALNAC2, TARS3, TSHZ1, TTC7A, UNC93B1, YPEL1, ZNF470, ZNHIT6

Column: DataSheet1.pdf-35-GKAP1
Genes (34): ACAP1, ACAP3, ADGRG5, AKAP7, ALOX15B, CALML5, CYP20A1, DGAT2, DLX3, ERG28, EXOSC3, FASLG, GM2A, GPAT3, GSTO2, IKZF3, KRR1, LAMB2, LIX1L, LRRC30, MPZL2, PELI1, PLCG1, PLEKHG3, PRRT4, RASA3, RPS12, TAS2R9, TERF1, TEX14, TMEM150B, TRPM2, UFC1, USP11

Column: DataSheet1.pdf-36-OLFM4
Genes (34): ARAP3, ARHGAP15, CBX2, CCR7, CCSER2, CDC26, CLSTN1, CXCL2, EVA1C, FIBIN, FNTA, FOXJ3, GRXCR1, HOXA3, INTS14, ITCH, KCNA10, LILRA2, MRPL46, MRPS30, MRPS9, NDRG1, NOD2, PPIAL4G, PPIE, PPIL3, SH2D1A, SIPA1, SYNE1, TMEM50B, TPGS1, TRANK1, ZKSCAN8, ZNF611

Column: DataSheet1.pdf-37-UBB
Genes (33): BLM, C5AR2, CA4, CBLL1, CIMAP1B, CTSB, EMP1, FBXL14, FKBP7, GLTPD2, IGSF10, IRF5, KRT33B, MAPK8, MNX1, NAT10, OR1I1, PDS5A, PTGDR, RBMX2, RCN3, RNASE8, RNF183, RPS10, RUNX3, SALL2, SLC16A2, SMC4, TRAPPC4, TRIM29, TULP3, ZNF253, ZNF626

Column: DataSheet1.pdf-38-C2
Genes (34): AGAP5, CCDC87, CHST12, CLDND2, FAM120B, GABRP, HGFAC, HHIP, HSD17B13, HSP90AB1, HTR3B, IMPA2, KDM3A, OR2V1, OR4S1, OR9A2, PGGHG, POLR3GL, PPID, PRAMEF2, RBM47, RIC8B, SEMA4C, SMYD4, SOS1, SSBP3, SULT1A2, TARP, TLR2, USP47, WFDC8, YPEL2, ZBTB4, ZNF302

Column: DataSheet1.pdf-39-PDZD4
Genes (33): ATP8A1, BRD8, CARD11, CD3E, CD47, CEP126, CSAG3, DDX24, DENND11, DGUOK, DLEC1, DYSF, GPC6, HSP90AA1, LCLAT1, LYSMD3, MAP4K5, MPRIP, NECTIN2, NMRK1, NSMCE4A, PDCD2L, PEAK3, PRKCQ, RFX7, RNF125, SELENOO, SLC25A4, SLC30A6, TBR1, TGFBR3, TNIK, UCHL5

Column: DataSheet1.pdf-40-TRIR
Genes (33): ACTR8, BCOR, COL8A2, EFS, FOXD4L6, GOLT1A, HAMP, KCNN1, LRPPRC, LY6H, MACROH2A1, MMP26, MSH2, MTRES1, NME8, NPHP4, PRKACB, PRKCH, RBL2, RNASEH2B, S100P, SDAD1, SELENOW, SLC25A53, SLC47A2, SS18L2, TBC1D12, TOR4A, TRIM55, TRIP11, UCP2, ZBED2, ZNF680

Column: DataSheet1.pdf-41-DTHD1
Genes (32): ADGRG2, ARSF, CLDN14, CSRNP3, DAGLB, EIF3G, EPRS1, FAM117A, FRAT1, GLIPR1L2, HLA-E, HSPB7, INTS2, KIAA1217, KIFAP3, LINGO2, LRRC74B, MED10, MFSD6, MLC1, MUC1, PPEF2, PPP2R5E, RDM1, SARNP, SLC17A7, SOCS2, TNRC6C, TRAF5, ZNF22, ZNF254, ZSWIM4

Column: DataSheet1.pdf-42-XPC
Genes (34): APPBP2, C12orf75, C1D, CACNA1D, CD69, CRIM1, CYB5B, DDX6, GDNF, GTF3A, LRRC73, NDST1, NDUFAF4, OXCT1, PRDM16, PWWP2B, RAB37, RALGDS, REST, RPS19, RPS5, SLC12A2, SMARCC2, SMYD2, ST6GALNAC6, TAF6, TGFBR1, TLX3, TMEM181, TNFRSF11A, UTS2R, WNT3, ZHX2, ZNF689

Column: DataSheet1.pdf-43-TMEM241
Genes (32): ADRA2C, ARPC1B, CAV2, CD247, CNIH2, CNOT6L, CREB3L3, CTDSPL2, DIDO1, GGPS1, IFT25, ISLR2, METTL4, MGAT4A, PITPNM2, POTEH, PPDPF, PPM1H, PRKAA1, PUDP, RPS23, SEC14L5, SFRP2, SP140, SPATA31F3, SPTAN1, THBS3, UBE3D, USP21, ZDHHC21, ZFP90, ZNF138

Column: DataSheet1.pdf-44-GCM2
Genes (34): AADACL3, ALKBH6, ASB8, CCDC82, CIB1, DSTN, FBN1, FIRRM, H1-2, HPF1, HSPE1, JADE2, KIAA0586, KLHDC2, LEO1, LRP11, MCM3, MICA, MORC3, NOS3, PALS1, PCDH8, PCM1, PIP4K2A, POLR2H, RABL2B, RASGEF1B, SEPTIN7, SETD7, SIPA1L2, SLC46A1, SLC47A1, TDRD9, ZFY

Column: DataSheet1.pdf-45-FAM157A
Genes (33): A3GALT2, ACTRT2, AGAP1, ALOXE3, ATOH1, CD6, CHRNB4, DAPL1, DNHD1, FOXI2, FOXR1, GOLGA8N, GPR52, ISG20, KAT6A, LHCGR, MAST1, MAT2B, MED12, MORN5, MRPL54, MYT1L, NFU1, NIBAN2, PAM, PGD, PLEKHG4, SH3BP5L, TM4SF19, TTLL1, USP6, ZAP70, ZNF430

Column: DataSheet1.pdf-46-AMZ2
Genes (33): ABI3BP, ACP3, ADPRH, ANKRD9, CCDC88C, DAGLA, EFCAB6, FASTKD2, FCN2, GJB3, GSTM4, HSPB3, LATS1, LDLRAD3, LMX1A, LRRK1, LSM3, MCM6, MUC22, NCF4, PABPN1L, POGZ, PSME4, PYGO2, RPL31, RPS27, SLC11A1, SRA1, TMEM86A, TYMS, VPS72, ZBTB14, ZNF91

Column: DataSheet1.pdf-47-C20orf173
Genes (32): CDC27, CIMIP7, CYFIP1, DIO2, ENG, ENTPD2, ENTREP3, FUT3, HLA-DRB5, IL18RAP, KIF13A, LGR6, LILRB1, MIS18A, PAX4, PDIA2, PHF10, PPP1R1A, PRMT2, RALGAPA1, RMND5B, RPL17-C18orf32, RUVBL1, SEMA6B, SERP2, SLC8A3, SMIM1, STX3, TCN2, TMEM212, UBLCP1, VENTX

Column: DataSheet1.pdf-48-MESP1
Genes (34): ACTA1, ALDOA, ATG12, BLACAT1, CC2D2B, CDH15, CFP, CMC1, COQ10A, CXorf65, DNAJB7, ECHDC3, FBXL4, LDHB, LEF1, MAP2K5, NPB, NUTM2F, RESF1, RFC4, RNF5, RXFP4, SH2D1B, SIDT1, SLC2A4, SPN, STK38, SUN2, SUPT3H, SYBU, TMEM220, USP19, ZNF467, ZP4

Column: DataSheet1.pdf-49-KIAA2026
Genes (34): ACSS1, C1orf21, C2orf66, CST7, DNASE1L1, DYNLT2B, FERD3L, GNPDA2, ISX, JMY, LARS1, MAP3K6, METTL23, MSI2, NFE2L1, NPFFR1, PCED1A, PDGFRB, PLA2G2F, PLEKHD1, PPM1L, PRKX, RPL3L, RPP30, RTKN2, SEPTIN4, SGTA, SMPD1, SPIN2A, TTI1, UST, WDTC1, ZNF454, ZNF837

Column: DataSheet1.pdf-50-ZNF503
Genes (33): BEST1, CPSF6, CPXM1, HERPUD2, HP, HYLS1, IMPDH2, INIP, KLHDC8B, MBOAT1, MBTD1, MRPS31, MS4A8, MT1G, NCKAP5L, NYX, OXT, PA2G4, PEMT, PRSS53, PXDNL, RLIG1, SCGB1D1, SERBP1, SGSM1, TBATA, TNFRSF18, TNFSF14, TOX, TPP2, USP49, VSIG10, ZNRF3

Column: DataSheet1.pdf-51-POLH
Genes (32): B3GNT3, B4GALNT1, BEX1, BIVM, CCNDBP1, CYP2B6, DDT, DGKK, DLGAP2, DNAJC1, EPHB1, INHBE, IZUMO4, KCNS1, MAGI3, MCTP2, MLLT3, MROH6, NOTCH3, OGFOD1, PIBF1, POGLUT3, RPS4X, SGMS2, SLC6A3, SNX25, SRD5A1, STN1, THEMIS2, TXNDC2, TYW3, WNT10B

Column: DataSheet1.pdf-52-ELK4
Genes (33): ADGRV1, ANXA2R, ARHGEF10L, ATP12A, BBX, BLCAP, BPIFB4, CCNT1, CLN6, CSHL1, FLRT2, FOXL2NB, FUNDC1, GORASP2, GPR12, GZMB, KIAA1328, MAFK, MCM7, MUCL3, NECAB1, PLEKHF1, PMS1, PMS2, PODXL2, PRF1, PSME3IP1, RABL2A, RNF207, SMAD6, THOC3, TMEM108, VDR

Column: DataSheet1.pdf-53-SLC7A7
Genes (31): CASP8AP2, CAV3, CCDC90B, CERS5, CRACR2A, CRTC3, FBXL18, HMGN2, IGSF3, IPO8, LGI4, MED1, MLLT1, NLRC3, NUPR2, OLR1, PCNA, RELT, RSPRY1, SARS1, SCP2, SLC4A4, SMYD3, SRGAP2C, SULT1C4, TAPBPL, TESPA1, TMEM151A, TRPV2, UNC93A, VAMP2

Column: DataSheet1.pdf-55-Gene_Symbol
Genes (33): ACAD11, ANKEF1, APBB1, CD8A, CDKL4, COIL, COL5A3, CSF1, DST, EGR1, EGR3, FYCO1, GSTM1, HBP1, HSPD1, MCOLN3, MTX3, MXRA8, NEU1, NR4A1, NUP107, PPP1R15A, PRC1, PRKDC, RAB33A, RHNO1, RHOB, SUPV3L1, TIMM22, TSPAN15, TSPAN17, ZBTB26, ZFP57

Column: DataSheet1.pdf-56-RBM43
Genes (18): ABHD12, ARGFX, BCR, CAPN6, CMTR1, CPT1B, GRM7, GTF2A2, HSPA1L, IER5, MCMDC2, MYRF, NAP1L3, OCM, POLR1D, RBM12B, TOB2, TUBA1A
